Source: Rummagene, which extracts columns of genes from supplementary tables. Genes are given as human symbols even where the study used another organism, and not in the table's order.

Genes (57): ACTR3B, ANKRD24, ANO5, ATAD3C, BEX2, CALML6, CAMSAP3, CATSPERT, CIART, CPB2, CYP2C18, CYP4A22, DACT2, DARS2, DNASE1, F11, FBXO6, FOXA2, GABRB3, GALE, GOLT1A, HNF1B, HOXC9, IGSF9, INSIG2, KDF1, KIF26B, KPNA6, LMTK1, LNX1, LRRC31, LYG1, MESP1, MNX1, NELL1, NETO2, NMNAT2, PANK1, PC, PDZD2, PLIN5, PTK6, RANBP17, RMI1, RTN2, SCNN1D, SENP8, SLC1A2, SLC41A2, SLC50A1, SLC52A3, SMIM8, STX19, TUFT1, USP44, VEPH1, ZNF385B
Column: Supplementary_Data2.pdf-61-SLC25A43

Genes (59): ABCC6, ACOXL, ANKRD50, ATP10B, BTNL9, CACNA2D3, CACNB4, CCDC112, CD1B, CENPE, CEP19, CGNL1, CHMP4C, CLIC5, COL10A1, CXADR, DDO, DHX29, EPOR, EVPLL, FH, GAD1, GPR39, HEXIM2, HKDC1, HPN, HSD11B2, HSD17B6, ICAM5, IRX5, KLHL3, MRM2, NDUFAF1, NR0B2, PDZK1IP1, PIGP, PLLP, PON3, RCOR3, RORC, RPUSD3, SCTR, SESTD1, SFTPB, SLC22A3, SLC34A2, SLFNL1, SPAG5, SPATC1L, STK32A, TNFSF15, TNNC1, TNNI3, TNNT2, TOX3, ZNF322, ZNF696, ZNF823, ZNF888
Column: Supplementary_Data2.pdf-62-C1ORF226

Genes (57): ADAMTS16, AIFM1, BEND3, BLOC1S3, CATSPERG, CBX3, CFAP221, CORO2A, ETV4, F8A1, FAM117B, FUT2, HECW1, IDO2, IYD, LGALS2, LMX1B, LPIN3, MACC1, MOCS3, MREG, MUC21, MYCL, NEXMIF, NFYB, NHEJ1, NINJ2, NPL, NUBP1, P3H2, PALM3, PCSK4, PLEKHG4, POF1B, PPCS, PPT1, PRR15L, PUS10, PXYLP1, SERTAD4, SINHCAF, SLC29A2, SOWAHB, STK26, SYT17, TERF1, TFCP2L1, THAP8, TICAM2, TIGD6, TMEM187, TMEM217, TRIM68, TRUB1, UBQLN4, VMAC, ZNF594
Column: Supplementary_Data2.pdf-63-HORMAD1

Genes (60): ANXA3, AQP6, ARHGAP12, ARHGAP24, ARHGEF16, ARHGEF38, B3GNT8, CCSER1, CENPL, CHRNB4, CIT, COL4A3, DCBLD2, DNAJC19, DOK4, DPP4, DTYMK, EFNA4, EPHA10, ERI2, FNDC10, FTCDNL1, G6PC3, GDE1, GGACT, GGTLC1, GLCE, GRAMD2A, HABP2, HOXC11, HOXC6, KCNJ15, LAD1, MAGI3, METTL25B, NECTIN3, NUDT17, OCLN, PCGF6, PIGR, PKHD1, PLA2G10, POLR3B, PRSS57, PRUNE1, PTPN21, RBBP8NL, RBM45, SHH, SLC35B3, TBXT, TEC, TMEM128, TMEM150A, TMEM54, TMSB4X, TXNRD3, WDR62, XRCC2, ZSCAN31
Column: Supplementary_Data2.pdf-64-ZNF705E

Genes (55): AGBL5, AGR3, ATP7A, BMP3, C5, CARD6, CCDC137, CDKL2, CDKL3, CNOT11, CXXC4, DLX3, DLX4, EDA2R, EGFR, ERMAP, EXOC1, FAM3B, FOXI3, FOXS1, HOXC8, IKZF2, IL20RB, LGR4, LMF1, MAL2, MTNR1A, NAPRT, NAXE, NEURL2, NHS, PIGM, PMVK, PON1, POU2F3, PPP2R3A, RAB25, RAB33B, RAB40C, RAMP1, RCC1, RGS6, SH3BP5L, SNX30, SULT1C2, SUPV3L1, SVBP, THBS3, TMED7, TMPRSS2, TRAIP, ZNF117, ZNF461, ZNF501, ZNF554
Column: Supplementary_Data2.pdf-65-WDFY3

Genes (57): ABCC3, ABCC4, ACOT13, ACSF2, AFG1L, ALAD, ARHGEF26, ASPN, ATP13A4, BCAP29, BMP8A, CBLC, CCDC117, CEMP1, CLIC2, CLIC3, DNAAF4, ENOX2, ERBB3, ESRP1, ESYT3, EVPL, FAM184A, FANCE, FAXDC2, GGCX, GGT1, GLB1L3, GPC4, GRB7, IL17RE, KLHL23, LRRCC1, LRRK2, MAP7, MMP24, MROH6, NKX2-1, NREP, PIP5KL1, POGK, PRSS8, PTER, PTPN3, PTRHD1, RAB17, RBBP5, RHBDL1, RIT1, SMYD4, SPIRE1, SPR, SYNE4, TIGD1, TMPRSS3, TOM1L1, ZNF623
Column: Supplementary_Data2.pdf-66-LURAP1

Genes (59): ADGRF5, ADGRG6, ANKRD29, AP1S1, ARHGEF19, ATL2, CACNA2D2, CASD1, CLASP1, COQ5, DNAJC11, ENTREP3, F2RL1, HAS3, HOPX, HYAL3, IRX2, KDELR3, LRRC69, MBIP, MED1, METTL26, NAGS, NFRKB, OTULINL, PARP2, PIK3CA, PLA2G1B, PLEKHM3, PPP1R9A, PTPN13, REPS2, S100A14, SERINC2, SEZ6L2, SFT2D1, SLC25A23, SLC25A35, SLC25A46, SMC4, SMIM22, SMPDL3B, SNAPIN, SPSB2, SPTLC3, STIL, SYNJ2BP, THOC1, THOP1, TMCO6, TNNT1, TSPAN13, TSTD1, UNC13B, WBP2NL, ZMYM4, ZNF561, ZNF718, ZSCAN26
Column: Supplementary_Data2.pdf-67-CGN

Genes (59): APPBP2, BLTP3A, BRD8, CAPN3, CDADC1, CLUL1, COG7, COL4A4, CPM, DCAF12, DUSP12, EFL1, ENO3, EPB41L4A, ESRP2, FAM53A, GABRE, GALNT3, GEMIN4, INAFM2, KAT8, KIAA1958, KLHL17, LYSMD3, MALRD1, MET, METTL16, MIPOL1, MIS18BP1, MYO19, MYO9A, NEURL4, NHSL1, NOS1AP, OR2A7, ORM1, PIP5K1A, PRG4, PRKAG1, PTAR1, RABL3, RBMS2, REXO5, RPGRIP1, SCAMP3, SEPSECS, SHROOM3, SPRED1, STEAP3, TAF12, TLR2, TMEM63B, TSEN34, UTP11, VSIG2, ZBTB33, ZNF213, ZNF552, ZNF763
Column: Supplementary_Data2.pdf-68-ZNF766

Genes (60): ALG8, ANKRD13C, ASF1B, ASH1L, ASPRV1, BAHCC1, BLVRA, BNIPL, CACNA2D4, CCDC194, CEBPA, CES3, CLPX, CRB3, DAPK1, DBF4B, DCBLD1, DHX32, DNAH14, DPP9, DPY19L1, DUOXA1, EGF, FAM174B, FANCC, FBXL18, FMO5, FOXO6, HINFP, KLHDC9, LAMTOR2, MFSD6, MYL6B, OAZ3, OPHN1, OR1J2, PCTP, PLEKHA7, PODXL2, POMT2, PRSS16, RFC1, RPUSD1, SLC22A31, SPPL2A, STMN2, SYNRG, TMCC1, TMEM116, TMEM63C, TMTC3, TRIM62, VPS72, WNT2B, ZNF133, ZNF22, ZNF500, ZNF616, ZNF669, ZSWIM5
Column: Supplementary_Data2.pdf-69-NPHP1

Genes (60): ABAT, ABCB6, ABCC12, AGFG1, AK5, AMPD1, ANKRD22, ARHGAP42, ARMC7, ATP13A5, BLTP1, C4BPA, CCP110, CMTM8, CTTN, DNA2, ELOVL1, ETV1, FBXL8, FBXO45, GALNT7, GJB1, GPR160, HOMEZ, KLHDC2, LBHD1, LIPT2, MAP3K9, MCM9, METTL18, MMP15, MPI, NDUFB5, NFXL1, OVOL2, PROCA1, PTPN4, PXMP4, RAD54B, RCN1, SCAF4, SCEL, SCNN1B, SEMA6C, SLC16A11, SMURF2, SWI5, TADA1, TESK2, TMLHE, TNK1, TP53, TSPAN15, UCHL5, UGGT1, USHBP1, ZBED8, ZNF526, ZNF546, ZNF747
Column: Supplementary_Data2.pdf-70-ASIC3

Genes (58): ACAT1, AKAP8, APELA, BMF, CCDC14, CCNB1IP1, CDC73, CECR2, CHMP4A, CPA6, CYP4F11, CYP4X1, DEPDC5, DEPTOR, DLL4, ELOA, GTF3C4, H2AC21, HAUS6, HAX1, HIRIP3, HOXD1, KCNS3, MAP3K13, MED22, MFSD2A, MGLL, MINAR1, MSLN, NOG, NSL1, NT5E, OCRL, PAWR, PERP, PLEKHH3, PLXDC1, POGZ, POP5, PRKCZ, PSMG3, RAB27B, RFNG, RNF13, RPAIN, SESN2, SMIM20, ST3GAL5, SURF2, SYTL2, TEP1, TIMM22, TRPM4, TSPYL5, TXNDC17, WWC2, ZMYND19, ZNF185
Column: Supplementary_Data2.pdf-71-HSD17B11

Genes (59): AFMID, AGPAT2, AQP4, B3GALT6, CCDC43, CD24, CGB7, CHDH, CLPB, CPTP, DIPK1B, ELP6, EPS8L2, ERVMER34-1, FAM184B, FBXL6, FBXO4, FZD5, GALNT10, GANC, GHITM, GOLPH3L, HAUS4, ITSN2, KCNC3, KCNK17, LZTS3, MACROD2, MED18, MPV17, MTRR, MTUS1, NUDCD2, PITPNM3, PLK5, PPP2R5E, PTPRK, PYCR1, RAB26, RNF43, RNPS1, ROS1, SCART1, SCX, SFT2D3, SIRAL1, SLBP, SLC17A1, SLC6A18, SUSD2, TMEM163, TMEM192, TMEM25, USO1, WFIKKN1, XDH, ZBTB24, ZNF2, ZNF587B
Column: Supplementary_Data2.pdf-72-USP6NL

Genes (58): ANO10, ASB3, BBS9, BFAR, CDH1, CDIPT, CEP70, CHD8, COPS4, CREB3L1, DBP, DHODH, DIAPH3, DSTYK, DTNB, FCRLB, FHIP1A, GDF15, GPLD1, GRHL2, ITGB6, LAPTM4B, LIG1, MAGI1, MATN3, MEGF9, MIER3, MINDY1, MLPH, NECTIN4, OPLAH, PAFAH2, PHLDA3, PYCARD, RAP1GAP, RNF148, RNPEPL1, SELENBP1, SFTPD, SLC25A32, SLC67A1, SLFN5, STAG2, STXBP1, STYXL1, TCTN2, TDRD7, TMEM125, TOP1MT, TRMT6, USP54, VIPR1, ZBTB41, ZDHHC4, ZNF311, ZNF41, ZNF441, ZNF785
Column: Supplementary_Data2.pdf-73-ICE1

Genes (60): A1BG, ADRA1B, ARHGAP20, ARHGDIG, BSCL2, C4BPB, CAPN9, CLCN5, CTPS2, ENGASE, ERLIN2, ERV3-1, FAM24B, FCGRT, FERMT1, FLAD1, GID4, GOLGA5, GPR143, IDNK, KLHL35, LAMC3, LARP7, LDAF1, LSM3, MAP4K5, ME1, MPZL2, MTX3, MYO1B, N4BP3, NCAPD3, NDNF, NUP35, OSBPL11, PGAP3, PSTK, RAB9A, RNF14, SF3A3, SHC3, SIRT5, SPPL3, SPRY2, TMC7, TMEM131, TMEM186, TMEM35B, TRAPPC2, VCF2, VWA2, WDSUB1, WTIP, ZDHHC16, ZNF280C, ZNF484, ZNF512B, ZNF605, ZNRF2, ZSWIM9
Column: Supplementary_Data2.pdf-74-TMEM243

Genes (59): ACACA, ACBD5, ANKDD1B, ANKRD62, AP3S2, ARRB1, ATP1B1, BSPRY, CABLES1, CDS1, CEP104, CHAC2, CLIC6, CMBL, CNKSR1, CYB561, DENND6A, DHX34, DPM3, EEF2K, EPHB3, ERLIN1, G6PD, MCF2L2, MTERF2, OXR1, PANX2, PDPK1, PHKA1, PLEKHN1, PMM2, PRICKLE4, QTRT2, RBBP9, RHOBTB2, RNF135, RNF215, RPRD2, RRN3, RTN4RL2, SCRN3, SH3RF2, SLC25A16, SLC35F5, SRD5A1, TBC1D24, TIMM8A, TMEM175, TMEM9, TRIM32, VDR, XRCC3, ZBTB11, ZNF25, ZNF319, ZNF345, ZNF528, ZNF689, ZNF774
Column: Supplementary_Data2.pdf-75-FOLR1

Genes (57): ACY1, ALG9, AP1M2, ATP6V1G2, C1GALT1, CADM4, CAMK1D, CAPN8, CDK18, CLDN18, COASY, COX15, CRELD1, CST1, CTHRC1, DAPK2, DNM1L, EMSY, EPB41, EVI5L, FAAP100, FOXA3, GMEB1, KANSL1L, LMBRD2, LSM4, MED13, NDUFB9, NMT1, OPN3, PAFAH1B3, PALB2, PDIK1L, PLS1, POLE3, POLR2H, PYGO2, RFXANK, RNFT1, SCAPER, SCD, SHROOM2, SLC9A1, SLC9D1, SMC1B, SORBS2, STAC, STN1, TCAF1, TMEM234, TMEM53, UBE3B, VANGL2, VPS45, WDR83OS, ZCCHC17, ZSWIM3
Column: Supplementary_Data2.pdf-76-SGO2

Genes (56): ABCA3, ANO8, ATG4D, AUP1, C2CD4D, CDCP1, CHRNB1, COX18, CTSO, DDB2, DNMT3A, DUOX2, ELF5, EME2, FAAP20, FAH, HDAC11, HEY1, HLA-DQB2, HLCS, HSDL2, IRX1, KCNJ11, KDM4A, KIAA1217, KIF13A, LRIT3, LRRC3, MACO1, MAP3K21, MED14, MMGT1, MTO1, MUC1, NDE1, NINL, NTN4, OLFM2, PEX2, PKLR, PLEK2, POFUT3, RASAL1, RBM43, RPP30, RSBN1L, S100A1, SIRT6, SLC33A2, SLC39A11, SMIM31, TAMM41, TOR1A, TRAPPC6A, UBE2J2, ZNF124
Column: Supplementary_Data2.pdf-77-SDC1

Genes (58): AJUBA, ANGEL2, ANTKMT, AP5S1, ARSJ, CCDC9B, CD2AP, CIAO3, CNOT2, COL22A1, CREB3L4, CYB561D2, DBF4, DCST2, DHX9, EFNA1, FAHD2B, FMN1, HSD17B13, ISY1, JKAMP, KIAA0408, MYO5C, NIT1, NOL7, OR56B1, OTUD3, PCGF2, PDGFC, PEX11G, PGPEP1, PPIE, R3HDM1, RAET1E, RFX5, RGN, RHBG, RILP, SDHAF3, SEC14L6, SEMA6D, SLC22A15, SLC39A10, SLC6A9, SMAD5, TMEM168, TMEM185A, TMEM98, TPRA1, TPRG1L, TRAPPC3, USP13, WNT4, ZBTB6, ZNF248, ZNF33B, ZNF443, ZNF444
Column: Supplementary_Data2.pdf-78-SLC39A8

Genes (60): ACSL5, ALG3, AQP5, ARHGEF35, ATP11A, CEP135, CLDN12, CLEC12A, COQ3, CYP4Z1, DDAH1, DEDD, ECHDC1, EDRF1, ERI3, ERICH2, FAAH, GK, GTF2H3, HSBP1L1, IGF2R, JPH1, KMT2B, LAMP3, LRRC36, MARVELD2, MED12, MED6, MNMIP1, MST1R, MTERF3, NDUFS4, NIPAL3, NMRAL1, NUDT13, OCIAD2, PEX19, POLDIP2, PON2, RAB19, RALGPS1, RDH13, RIMKLA, RNF103, S100PBP, SCLY, SDC2, SLC48A1, SPHK2, SSC4D, STX3, THAP3, TMEM8B, TPRKB, TRMT1L, USB1, USP48, VPS52, ZNF362, ZNF7
Column: Supplementary_Data2.pdf-79-SRD5A3

Genes (59): ALPL, BCAT2, BICDL2, BOK, CCNQ, CHCHD4, CNOT1, COMMD7, EPCAM, EPHX3, ERBB4, FAHD1, FBXW11, GLS, GSAP, GTF2H5, HECTD3, HUS1, IPO13, MKKS, MMS22L, MPZL3, MST1, MYCBP2, NCEH1, NFS1, NRSN2, OSGEP, OTUD7B, PANK4, PEX7, PI4KB, PIBF1, PLCH1, PPP5C, RAB33A, RBM47, RECQL5, RLN3, RMND5B, RNF113A, SCNM1, SGF29, SH2D6, SHTN1, SPECC1L, TLX2, TMEM101, TMEM106B, TRIT1, TVP23B, UBAP2L, UTP23, VKORC1, WASHC5, XYLT2, ZFP41, ZFP62, ZSWIM4
Column: Supplementary_Data2.pdf-80-ZNF250

Genes (60): ACOX1, AKR1E2, CASP6, CCNG1, CIAO2A, CMPK2, CNST, COA1, CTNNBIP1, DHX58, DNAJC25, EBPL, EIF4EBP2, ENTR1, EPRS1, FARS2, FGD6, FIBP, FMNL2, HHAT, KRTAP5-7, LANCL2, LLGL2, LRPPRC, MAPK9, MBNL3, MED11, MED4, NDUFAF7, NOL6, NUDT16, P2RX4, PCDHGA4, PEX11B, PIWIL4, PRDM16, PRKAB1, PRPF3, PSD4, RAI14, RASSF7, SAMD12, SERAC1, SFTA2, SLC4A2, SMCO4, SMPD3, SMYD3, SNTA1, SPG21, TAOK2, TATDN3, TRMT5, TUBGCP3, TULP4, UBTD1, WDCP, ZBTB7B, ZNF618, ZNF750
Column: Supplementary_Data2.pdf-81-PRSS12

Genes (57): ACE2, ADRM1, AGO1, ALDH3A2, BBC3, BOLA1, CASP7, CCDC85C, CIZ1, CRAMP1, CUEDC1, DNAJC5B, DROSHA, FCHO2, GYS1, IDH3G, INPP5J, ISCU, JAKMIP2, KIFC3, KRT80, LRATD2, LRRC75B, MALL, MAPK8IP3, METTL22, METTL2A, NAA50, NUF2, OSBPL2, P4HA1, PET117, PLA2G12A, POMGNT1, POU5F2, PRKD3, RAD18, SLC31A1, SMC3, SNX27, SSPN, TAB2, TANC2, TBC1D14, TMPRSS13, TRIP4, TRNAU1AP, TSPAN10, UBFD1, VPS36, WDTC1, WRAP73, ZC3HC1, ZDHHC9, ZGLP1, ZNF680, ZNF688
Column: Supplementary_Data2.pdf-82-RNASE1

Genes (59): AKAP8L, ANG, APIP, APLN, ARHGAP31, AZGP1, BUD13, CACNA1F, CCDC68, CEACAM1, CENPA, CISD3, CMC4, CNPY2, COMMD9, CYP4B1, DNAJC22, DOK1, EXOC6, FOXQ1, GBA1, GEMIN7, GLOD5, GNA14, HECW2, ITPR2, KLHL24, LCMT1, MTFR1L, NBEAL1, NHSL3, PLAAT3, PLPP2, PNPLA6, PPFIA3, PRKRA, PROM2, RGL3, SCMH1, SHROOM4, SLC49A4, SLC9A5, SLX4, SMARCA4, SNX25, SPATA6L, SPINT1, SZT2, WWC1, ZC3H7A, ZCCHC4, ZFYVE1, ZNF140, ZNF227, ZNF282, ZNF433, ZNF503, ZNF799, ZSCAN23
Column: Supplementary_Data2.pdf-83-FDX2

Genes (58): ALDH6A1, APPL1, ATF7, ATP6V1A, B4GAT1, BEX4, CAMSAP2, CDC50B, CMTR2, CRYM, DCP1B, DCPH1, EDC4, ENDOV, ENOPH1, F11R, GGT6, HAUS8, HSD17B8, IAH1, INCENP, ITPRID2, KBTBD3, KRT10, NDUFB10, NSUN4, NUDT5, OR52N4, POLL, PPP2R5A, PPP2R5D, PSMA3, PURA, RAB27A, RBM41, RETREG2, RHOBTB1, RTN4RL1, SCRN1, SEC22C, SERPIND1, SLC12A7, SLX4IP, SNRNP40, SRSF10, ST3GAL3, STK38L, STK39, TBC1D16, TECPR2, TGDS, TMED1, TMEM139, TPBG, TPD52L1, TTC23, USP46, ZNF75A
Column: Supplementary_Data2.pdf-84-PIGC

Genes (59): ACHE, ADAP2, ADORA2B, ANKRD65, APBA1, BTC, C1GALT1C1, CADPS2, CALY, CD74, CHMP5, COG1, DCAF11, DCUN1D2, DNAJC17, FASTKD1, FBP1, FNBP1L, GDPD1, GID8, GRTP1, HLA-DPB1, HSPA4L, IFIT3, IFT80, KITLG, KLF8, LONRF2, LRBA, LRFN1, LRRC45, LSR, MINPP1, MKRN1, MOCOS, NAA60, NDUFAB1, NMB, NR2C2, NSUN6, NTHL1, NUDT16L1, PRKCD, RAD54L, RAMACL, SACM1L, SDHAF4, SMAGP, SNRNP25, SPICE1, SRPK1, TBCD, TDG, TIMCC, TKT, TMEM184C, TSC22D4, TSSK3, TTC33
Column: Supplementary_Data2.pdf-85-DOLPP1

Genes (57): ABCB8, ADM5, ANKS6, AXIN1, BCKDHA, CAMK2D, CCDC159, CENPQ, CHKA, CSNK1G3, DAPK3, DCUN1D1, DUS4L, ELAC1, EPHB4, ERCC3, FAM229A, FCER1A, FSCN2, HSPB1, HTRA4, HYI, IFT172, KIFAP3, LIPH, LRAT, MAML3, MGRN1, MKNK1, MR1, MUTYH, MYO1D, NCLN, NSMCE2, OR5P3, PDE4A, PIR, PLOD1, PUSL1, RAP2C, RSPRY1, SAE1, SETDB2, SH3RF1, SSU72, TBC1D8, THUMPD1, TIMM17B, TMEM115, TMEM160, TSPAN31, UBR7, VTI1B, WDR18, ZC3H3, ZMYM1, ZSCAN29
Column: Supplementary_Data2.pdf-86-FAM166A

Genes (60): AASDH, AFDN, ANKRD49, APBB2, APEX1, ARHGAP35, AS3MT, CA11, CCL28, CHIC1, CTSF, DAAM2, DPY30, DUSP16, ELF2, FA2H, FAN1, FOXP4, GAPVD1, GPAM, HDDC2, IDO1, ITSN1, LRIG3, LZTS2, MFAP3L, MIGA2, MTAP, NEMF, OSBPL10, PCDH1, PPP1R13B, RBM27, RCC1L, RPAP1, SDHB, SEPTIN10, SLC19A1, SNX18, SPTB, STAMBP, TBC1D30, TBC1D7, TBPL1, TCEA3, THOC5, TMEM238, TMT1B, TMTC4, TRPT1, UBN1, USP49, UXS1, VBP1, VKORC1L1, WDR44, ZBTB8A, ZNF517, ZNF714, ZNF765
Column: Supplementary_Data2.pdf-87-AAAS

Genes (57): ACVR2B, AGO4, ALKAL1, ARRDC1, BCKDK, CBX8, CD1A, CEP63, CERS2, CFI, CHAF1A, CNKSR3, CNTN6, CPEB4, DCAF6, DIS3L, E4F1, ENY2, EXD2, FLT3LG, GALM, HERC3, ILDR1, KLHDC8B, LAMTOR3, LDOC1, LPCAT1, LRP6, LRRC14, MARF1, MNAT1, NADK, NAT10, NOC3L, NTAQ1, OGFOD2, PAM, PDCD2, PFKM, PIP4K2B, PLCG1, PNPO, POLR3C, RABGGTA, RTP4, SBK1, SHLD1, SPNS1, SUOX, TMEM39B, TONSL, TSPAN5, USP53, WWP1, ZFYVE19, ZNF160, ZNF175
Column: Supplementary_Data2.pdf-88-FAM49B

Genes (57): AHCYL2, AIMP2, ANKRD13B, AQP11, ARHGEF28, ARRB2, ASF1A, BAZ1A, BGLAP, CCDC149, CCND3, CCNG2, CFAP44, CHUK, COPB2, DPAGT1, ENOSF1, FBXL3, GARRE1, HESX1, KANK1, KLHL12, KLHL20, LRRC27, MAST4, MRGBP, NKAP, PHC3, PJVK, PREPL, PUM1, RAB38, RANBP6, RHPN1, RYK, SH3BGRL2, SIAE, SLC5A2, SLC66A3, SMIM14, SRRD, SUCLG1, SUMO1, TARS2, TBC1D15, THSD7B, TMC4, TMEM69, UBE4B, VAMP3, VIPAS39, WDR46, WDR48, ZNF177, ZNF335, ZNF446, ZNF653
Column: Supplementary_Data2.pdf-89-TAPT1

Genes (59): ABCD3, ALDH16A1, ALG5, ANP32E, B3GAT1, BLTP2, BLZF1, CA14, CAPN10, CASP3, CDH24, CEP95, CLN6, DNAJC1, DRAM1, EIF2A, ERCC8, FAM234A, GCC2, H1-0, HACE1, HBP1, HEATR6, HLA-DRA, INPP5B, JUP, KRTCAP3, LAGE3, LARGE2, LRMDA, MASTL, MSH5, NQO1, OGFOD1, PCDHB16, PHC2, PRKRIP1, PSD3, PTPMT1, RAD54L2, RASA1, RBMX2, RBPMS, SCN4A, SLC25A27, SLC26A5, SLC9C2, SPIDR, SPOPL, SUMF1, SYMPK, TBC1D2, TBL3, THOC2, VPS29, XAF1, XPNPEP1, ZBTB45, ZDHHC17
Column: Supplementary_Data2.pdf-90-TLCD1

Genes (60): AGPS, APC, ATF7IP, CCDC186, CLINT1, CTSK, CUL1, CWC22, EPB41L5, FAM185A, FRK, FUNDC1, HCFC1R1, HECTD4, ITGAE, KCTD19, KLHL29, LMO7, LTB4R, MAPK14, MAPK3, MED23, METTL23, MFSD1, MICAL2, MIEF2, MROH1, MSTO1, NCOR1, NCR3, NIT2, NUBP2, ORC5, PACSIN3, PCDH12, PEX13, PHETA1, PIAS4, PICK1, PIK3R3, RAB11FIP4, RAD17, RER1, RPP21, SH3BGR, SLC30A6, TATDN1, TMEM120A, TMEM256, TOR1B, TSEN54, TTC8, UBAP1, USP21, YAE1, YTHDF2, ZFHX3, ZNF224, ZNF337, ZNF514
Column: Supplementary_Data2.pdf-91-TUT1

Genes (60): ACTR3C, ANKRD31, ARHGEF2, ASRGL1, BARD1, COPB1, DHRS1, DHX15, DNASE2, DYNC2I2, EXT2, GABPB2, HAUS3, HIBADH, HIP1, HOOK2, INAVA, ITPR3, MDN1, MEAF6, MERTK, MIMS2, MMS19, MPP7, MTLN, MTMR1, NAPSA, NET1, NFYA, NPRL2, OSTM1, PARG, PDSS2, PPFIBP2, PPP1R13L, ROGDI, RWDD2B, SAC3D1, SEPHS2, SETD3, SLC41A3, SLC46A3, SLC68A1, SNRNP48, SPTLC1, SULT1A2, THRB, TM7SF3, TMBIM4, TMEM91, TP53I3, TRAPPC1, TTC6, ULK2, YJU2, ZBTB37, ZFP91, ZNF254, ZNF75D, ZNF793
Column: Supplementary_Data2.pdf-92-FIG4

Genes (58): ADAM10, AMMECR1L, APTX, AQP3, ARIH2, BCAS3, BEAN1, BMPR1A, BRAT1, CLDN3, DNAJA3, DSG2, EBAG9, EI24, EXD3, EXPH5, FEZ2, GAB2, GPATCH1, GPBP1L1, HINT3, HYKK, INTS11, ITGA2, LRRC37A2, MDM2, MED8, MMACHC, MTX2, NPEPL1, PARM1, PCDHB5, PCK2, PDIA2, PIGQ, POP4, RBCK1, RHBDL2, RMDN2, RMI2, SAP30, SEC11A, SH2D3A, SNED1, SOX13, STX7, SYCP3, TACO1, TAS2R14, TBL2, TEDC2, THOC6, TMEM120B, TRIM24, VPS50, WDR17, WIPI2, YIPF3
Column: Supplementary_Data2.pdf-93-ZNF695

Genes (60): ACAD9, AMACR, ARPIN, BAIAP2L1, BMP8B, CCDC93, CEP290, CLDN7, CMTM4, COA3, CRNKL1, CUL9, EHBP1, ERBB2, FAM168A, FBXO11, FOXD2, GATAD1, GATAD2B, GEMIN6, GORASP2, GPRIN2, IBTK, IGSF3, ING4, INTS8, KCTD9, MAPKAPK5, MEOX2, MFN2, MGST2, MTRES1, NMI, NR3C1, NRIP1, NUSAP1, ORM2, PLBD2, POLR2G, PSMD3, RANBP9, RTEL1, SCRIB, SHROOM1, SMAD6, SMC2, SPRED2, ST7, TEX9, TIMELESS, TM9SF4, TMEM87A, TRIM39, UHMK1, UPRT, VCPKMT, ZBED5, ZFP69, ZNF17, ZNF675
Column: Supplementary_Data2.pdf-94-PROSER2

Genes (59): ABCC10, ANKIB1, ARHGEF17, C1QTNF12, CATSPERB, CCNL2, CD302, CDS2, CIPC, CLDN15, COX16, CPT1B, CTC1, CWF19L2, DNAJC30, DYM, EFCAB14, EIF2AK2, EIPR1, ENC1, EPB41L4B, EPHA2, FASTK, GCN1, GLMP, GSTCD, HADHA, HLA-DOA, HTATIP2, ITPA, JPT1, KCTD14, KIF5B, KNOP1, MKRN2, MPZ, NAA25, NFYC, OFD1, PDHX, PLEKHF2, PRR14, PWWP2A, RASAL2, RPIA, SAR1B, SLC22A23, SLC37A4, SLC49A3, SPAG4, TMEM209, TMEM265, TRAPPC13, UROS, UVSSA, WIPF2, YARS1, ZNF214, ZNF480
Column: Supplementary_Data2.pdf-95-XRRA1

Genes (59): AFTPH, ARFIP2, ARHGEF9, ATP6V0D2, BOP1, CADM1, CAMLG, CDK1, CENPB, CHP1, CLCN3, CNTROB, COL5A1, CRAT, CTCF, DCAF4, ECI1, EMX1, ERLEC1, FBXL20, FHL3, FMR1, GALK2, GLTP, HFE, IGSF8, KAT7, KBTBD12, KIF15, MACROD1, MANBA, MCCC1, MCU, NUB1, PARP10, PAXX, PCYOX1, RAB15, RNF5, RUFY1, SARM1, SEC23IP, SLC2A8, SLC39A1, SMIM1, STRIP2, TAF4, TANC1, TFB2M, THEM6, TMED3, TMEM218, TMEM87B, TTC5, TYW5, XIAP, ZBTB1, ZNF692, ZNF776
Column: Supplementary_Data2.pdf-96-ACMSD

Genes (59): ACOT8, ADAM11, AGAP9, ANK1, ANKRD40, APEX2, BAIAP2L2, CACNB1, CAPN7, CELSR3, CHTOP, CMAS, DTD2, ECHS1, EFS, EIF4E2, FHDC1, GON4L, IDUA, IFNGR1, IL7, IMPDH2, KLF5, LARGE1, LASP1NB, MCTP2, MEX3D, MID2, MMUT, MSH2, MSH6, MTERF1, NIFK, NPAS1, NUDT22, OCM, PARN, PIGO, PIK3CB, PRKCA, PTPRJ, RITA1, SLC25A15, SLC39A7, SMG7, SPATS2, TBC1D10B, THOC7, THYN1, TMEM37, TRAP1, TSLIG3A, VAPB, XYLB, ZBTB20, ZNF678, ZNF740, ZNF784, ZNRD2
Column: Supplementary_Data2.pdf-97-MPDU1

Genes (57): AADAT, ABHD11, ABHD17C, AGA, AKR1C3, BCL7A, BNIP3, CAMTA1, CEP152, CLTRN, CRCP, CTSE, DCLRE1C, DDX60, EMP2, ENTREP1, ERCC6, EXOSC5, EXOSC7, FAM174C, FAM76B, FITM2, GPRC5C, GRHL1, IDH2, IQGAP3, KRT7, LGALS4, LTA4H, LZIC, MFAP3, NCOA5, NDOR1, NENF, NUP205, PABPC1L, PGAP6, PGM1, PLEKHJ1, POLA2, PTBP3, PTRH1, RAB11FIP5, RAB3D, S100A10, SCAF1, SDCCAG8, SLC46A1, SP100, TBL1XR1, TIPRL, TMEM60, TRAPPC6B, USP40, XPNPEP3, ZBTB49, ZNF79
Column: Supplementary_Data2.pdf-98-ERCC6L2

Genes (59): ACTB, ARMC5, ASL, ATF6, BAZ2B, BLVRB, CCDC24, CD164, CFAP97, COA8, COQ7, CUTC, CYTH3, DECR1, DHPS, DIP2C, EIF2AK1, ENPP4, ERFL, FAM241A, FYRD1, GIMAP2, GTF2IRD1, INTS3, KIF16B, LEPROTL1, LMTK2, MAOA, MECOM, MGST1, NCBP2, NTAN1, PAK1, PANK3, PAQR5, PCDHA13, PGAM1, PLXNA2, POLR3A, PRXL2B, PTPRU, RARS1, RHOD, RNF121, RNF146, RRAS, SMARCA5, SOCS5, STAU2, TC2N, TCEAL8, TMEM41B, TSLIG3B, UBE2K, UROD, WDPCP, WDR33, ZNF253, ZNF496
Column: Supplementary_Data2.pdf-99-KHDC4

Genes (59): ABHD12, ACOX3, ADGRV1, ANAPC7, APBA3, ATF6B, ATP6V0E1, BST2, CARNMT1, CCDC107, CCL13, CCNJL, CDC26, CERT1, CRACR2B, CREG1, CSTF1, DCTD, DUSP23, EIF3E, EXOSC2, FAM8A1, FAR2, FHIP2A, GABRD, GNG10, GNPTAB, GSDMB, H4C4, HPRT1, HPS6, HUWE1, LARP4B, LRG1, LRRC20, MMAB, MSI2, NANP, NT5C3B, PHF6, PMEL, PPP1R3E, PRDM5, R3HCC1L, RBM25, REPIN1, RETSAT, SKIC8, SLC60A2, SNRPF, STAM2, TBC1D25, TCF19, TOX4, TP53INP1, UQCC2, USF1, ZNF710, ZNF821
Column: Supplementary_Data2.pdf-100-BMPR2

Genes (58): ALKBH2, ATRX, BABAM1, BCOR, BTBD2, CCDC120, CENPX, CEP57, CHD6, CLEC16A, CLPTM1L, CPSF3, DDX60L, DICER1, DLG3, DTWD1, ERCC2, ESPN, ETV5, EYA3, FAF1, FARP1, FBXO38, GRID2IP, GTF3C3, HACD3, HEMK1, HSD17B4, IFNAR1, IKZF5, IRAK1BP1, JTB, METTL27, MTMR11, MYO6, NTPCR, PAK4, PDP2, PLEKHG3, PRR12, PTK7, RAB13, SELENOI, SF3B6, SFXN3, SHARPIN, SLC25A45, SLC33A1, SLC7A11, SNX14, TMEM64, TNRC6A, TNS3, UBA5, VPS54, ZMAT5, ZMYM3, ZSCAN16
Column: Supplementary_Data2.pdf-101-CKLF

Genes (60): ABHD18, AEBP2, AFF1, BTN2A2, BTN3A2, CAMKK1, CASP8AP2, CDK10, CDK13, CERS4, COX7A2L, DDX19B, ECPAS, FITM1, FLRT3, FN3KRP, FOXJ3, FPGT, FXYD3, GFUS, HACL2, ITFG2, ITGBL1, KCTD18, LBX2, LRSAM1, LYRM1, MCCC2, MPND, MYH14, NAPB, NXNL1, PMM1, POLG2, RECQL, RGMA, RNF26, ROBO1, RTL8B, SIPA1L3, SLC2A10, SNX19, STARD3NL, STT3A, TEAD1, TMEM141, TMEM33, TOE1, TOMM6, TOX, UPK3B, USP39, VARS1, VPS35L, VPS39, VPS8, WDR36, ZNF211, ZNF283, ZNF586
Column: Supplementary_Data2.pdf-102-ZNF445

Genes (59): ABCC2, ACAD8, ADCY9, AGRN, APMAP, ARB2A, ASS1, ATP6V0A1, CBY2, CDKN2B, CLDN23, CLK2, CPAMD8, CYP51A1, DCTPP1, DOHH, EEF1AKMT4, EFNB1, ELMOD3, FAM241B, FBXL17, FBXO8, GFRA3, GNRH1, HEATR5B, HPCA, HSF2, ITPK1, LMLN, MAN2B1, MEIKIN, MEX3A, MYO1E, NECTIN2, NR3C2, NUDT12, NUDT8, OIP5, PIGS, RAB2A, RNF217, SENP3, SPNS2, STRADB, STX6, SUFU, TAF8, TBK1, TMEM181, TRIM56, TTC19, TUBA4A, WDR25, WWOX, YWHAB, ZDHHC12, ZMPSTE24, ZNF146, ZNF205
Column: Supplementary_Data2.pdf-103-FZD6

Genes (60): ABCB9, ABHD8, ADAM15, ADD3, ARHGAP44, ARHGEF33, ATG4A, ATP6V1D, BLNK, CCDC183, CENPC, CEP250, COIL, DHX35, DKC1, DYNC1I2, FAM193A, FKBP1A, GPR174, IMPACT, ITGB8, JADE3, LTN1, MARCKSL1, MBD6, NCOA4, NDUFV3, NIPSNAP2, NOL3, NOTCH3, OGFR, PAM16, PCID2, PFKFB2, PHKG2, PLEKHA6, PRCC, PTPRG, RAB28, RAB5IF, RAF1, RALGAPB, RCCD1, RNASEL, RNF167, RSAD1, SETDB1, SLC25A13, SLC25A40, SLC4A5, SRBD1, TAX1BP3, TEN1, TFAP2E, TMEM132A, UGGT2, USP1, USP35, ZBTB44, ZFAND1
Column: Supplementary_Data2.pdf-104-GTPBP4

Genes (57): ANO9, ARHGAP22, ATP13A1, ATP5PF, BTG3, CMTM1, CRBN, CRLS1, DAB2IP, DAP, DHDH, EEF1AKMT2, ELOVL7, ERN2, FAIM, FAM162A, GALNT12, GIGYF1, HLA-DMB, IPO9, KNSTRN, KRIT1, KRT81, MPPED2, MTIF2, MTMR4, MX2, NDUFA3, NHP2, OR2AE1, ORAI3, OXNAD1, PCDHB9, PCNA, PDZD11, PEX10, PLEKHG4B, RETREG3, RIMS3, RNF133, RNF20, RNF44, SETD1A, SIN3B, SLC30A9, SMAD2, SPATA7, STX17, TMEM278, TMPO, UBE2N, ULK3, VEZT, WDR73, ZHX1, ZNF347, ZNF620
Column: Supplementary_Data2.pdf-105-SETD7

Genes (60): ABCA12, ANAPC1, AP1AR, AP5M1, ARPC1A, BAZ2A, CAMKMT, CBR4, CCDC102A, CCNE1, CDK20, CERS5, DCAF10, ERP44, EVC, FAF2, FAM149A, FAM89B, FBXL5, FGF22, FUT3, HIPK2, HOXD8, IGSF21, KATNIP, LMTK3, LRRC58, MAPK13, METTL13, MLST8, MORN1, MYLK3, NF2, NFIX, NR2C1, NSD2, P3H1, PCDHAC1, PER3, PRKCI, PRKCSH, PSMB5, RDH14, REST, RHOT1, RRAGC, SFRP4, SHISA4, SP3, STX1A, SYF2, TAF1B, TAF6, TTC1, TUBGCP4, UBE2D1, ZBTB18, ZNF174, ZNF268, ZNF768
Column: Supplementary_Data2.pdf-106-RNF115

Genes (60): ACOX2, AGAP3, ALS2CL, ATG4B, CCDC127, CCDC174, CD320, CHADL, CNPPD1, COG5, CPAP, CTSH, DHDDS, ESCO1, FAAP24, FAM217B, FGF13, GGN, GPR155, HCFC1, HIGD1B, IL6R, INPP5K, INTS6L, ITGA3, KANSL1, KANSL2, KMT5B, LYSMD2, MC1R, MCPH1, METTL9, MIEN1, MRE11, NCOA6, NCSTN, NIPSNAP3B, NSUN7, PAOX, PGP, PLEKHA1, PLXNB1, POLD3, RAB43, RC3H2, RFT1, RUVBL1, SKOR1, TBC1D23, THUMPD2, TMEM179B, TP53RK, UGT2B15, UNC5CL, ZDHHC13, ZFAND2B, ZNF358, ZNF512, ZNF852, ZSCAN9
Column: Supplementary_Data2.pdf-107-ADCY7

Genes (57): ABCC1, ACER3, ALG12, AP1G2, AP5B1, ARL14EP, CD207, CHD9, COL8A1, DNAJC13, ECM1, ETAA1, EVA1A, FAM13B, FMC1, FOXO4, GATC, GNAQ, GNPDA1, GOSR1, IRF2BP1, KDM1A, KIDINS220, LSS, MCM7, MGAT4B, MLLT3, MTA3, MTM1, NUP155, PALS1, PDIA5, PLAGL2, POLD1, PSME3, QRICH1, RAD50, SCAMP2, SERINC1, SHANK2, SLAIN1, SNRPE, SNTB1, SRFBP1, SSH3, SSNA1, TMEM134, TMEM240, TNFRSF14, TRAF6, TRAK2, TTC3, TTC39B, WDR47, YOD1, ZBTB14, ZNF709
Column: Supplementary_Data2.pdf-108-SCARF1

Genes (59): ABCB7, ACAP3, ADAMTS13, AMBRA1, ANKRA2, ARSL, ATP11B, BCAP31, BLACAT1, BROX, CALML4, CCDC6, CNP, COQ6, CREBBP, CRYZL1, DNAJC3, DTX3, EED, ELP1, EMC3, GXYLT1, HMOX2, HPSE, ICA1, KCNIP2, KIAA1549, MSRB1, MZF1, NMRK1, NOP9, NSF, ORC3, OXSR1, PGBD1, PHF2, PKP3, PLXNA3, PMS2, POU2AF3, RAB20, RREB1, SIX1, SP5, STARD7, STXBP3, TET2, TMC6, TMEM267, TTC39A, VAPA, WASHC4, WDR75, WDR89, WLS, YIPF4, ZMYM5, ZNF664, ZNHIT3
Column: Supplementary_Data2.pdf-109-RTL5

Genes (58): ACIN1, AGPAT4, ARID4A, CD46, CDKAL1, CEBPZOS, CPNE8, CSF3R, DCAF15, DDX49, E2F1, EPHA4, ERG28, FAABTP, FAM161B, FAM167B, FAS, FBXO24, FDPS, GFER, GFM2, GPR108, HS1BP3, HS3ST2, IFT140, IFT81, JMJD7, KLHL42, LIG3, LIPT1, MACROH2A1, MFSD6L, NAPEPLD, PHKB, PLA2G2C, PPARA, PTCHD4, PYGB, RAB3GAP1, RAB3IP, RBM26, RNPEP, S100B, SETD2, SFT2D2, SGO1, SLC39A9, SPIN3, ST3GAL6, TENT2, TMEM182, TRIM44, UBIAD1, URI1, ZMAT2, ZNF572, ZNF600, ZNF786
Column: Supplementary_Data2.pdf-110-PARS2

Genes (60): ANKRD17, AP2B1, ARHGAP17, ATP8A1, CANT1, CCDC167, CCDC61, CCR10, CLPTM1, CYP27C1, DCLRE1A, DDR1, DENND4B, DESI2, DVL1, EDEM2, EIF2B5, FAM120A, FAM13A, FASTKD2, FBXO34, FKBP15, GLO1, GOPC, GPT, GXYLT2, H2BC9, HSF1, IMP3, KANTR, KIAA0319L, KRCC1, MANBAL, MED21, MED9, MTHFD1, NCDN, NLN, NME6, NOL10, OR2AG2, ORC2, PPIC, PPIG, PTEN, RINL, RNF123, RNF214, SEC24D, SENP6, SGPP1, SNF8, SWAP70, TAF1A, TGFA, TMEM132B, TMEM45B, TSPAN3, UBE4A, ZNF48
Column: Supplementary_Data2.pdf-111-TEKT5

Genes (60): ABHD14B, ADGRG5, ALPK3, ARHGEF12, B4GALNT1, BCAM, CAD, CAPG, CDC42BPA, CDC50A, CLN3, CTDSPL, CX3CR1, DNAJB14, ESF1, FAM120C, FAM50A, GSTO1, H3C8, KCNK5, KPNA1, LCLAT1, LEMD2, LGALS3BP, MORC4, MTERF4, MYO10, NDUFS7, NPAT, NRXN3, NUDT19, PBLD, PCLO, PELI2, PGRMC1, PRDM15, PRPF4, PRSS22, PSMD2, RAPGEF5, RIPK4, RSL1D1, SDHA, SFXN4, SLC35A4, SLC5A6, TIMM9, TMCO1, TMEM97, TOR1AIP1, TPRN, TPX2, TRAK1, TRIM4, TRMT2B, YIPF6, YKT6, ZMYND11, ZNF462, ZNF672
Column: Supplementary_Data2.pdf-112-TPST1

Genes (57): ABI1, ANAPC13, ARMH4, ASB7, ATIC, BCS1L, BLOC1S2, CDK11B, CEP57L1, CUL7, CWF19L1, DNAJC21, DPP3, EEFSEC, EML4, EPHA1, FCGBP, HCCS, HNMT, IARS1, KLF7, LYSET, MIOS, MNDA, MTMR2, MVK, NDUFS1, NELFA, NLK, NME4, NOD1, NUDT9, PARL, PDCL3, PLEKHF1, PNMA2, PPP1R16A, PPP2R3B, REV1, RLF, SLC60A1, SPATC1, SPIRE2, SUPT20H, TADA2B, TIMM29, TLK1, TMEM62, TOM1L2, TXNIP, UBOX5, URB1, VAMP7, WRNIP1, XPA, ZNF551, ZNF641
Column: Supplementary_Data2.pdf-113-CCPG1

Genes (58): AASDHPPT, ABCA7, APH1A, ARF5, ATP6AP1, BBS2, CARM1, CDCA8, CEP128, CHMP2B, CHST12, CLBA1, COPS7B, CTF1, CTNND1, DAG1, DYNC1LI1, EPM2AIP1, EXOSC4, FGFRL1, FKBPL, FUNDC2, GRAMD1A, GUCY1A2, HDAC3, HID1, HMBS, HOXB3, IFI27L1, IGSF6, KEAP1, LRRFIP2, MGAT4A, MICA, NUDCD1, NUDT7, PLCB3, PLPP5, PNPLA7, PPAT, PSMG4, PTPRH, RABEP2, RAD52, RHNO1, RLN2, RNF141, SCO1, SHE, SLC44A3, SNRPA, STAM, TNNI3K, TRMT61A, UPF3B, VPS25, XRCC4, ZNF354A
Column: Supplementary_Data2.pdf-114-PPM1B

Genes (58): ABHD14A, ABI2, AMN, ARMH3, AXIN2, CLCN4, CNTRL, CPNE3, CST6, CTBS, CTSA, DCAF16, ENO1, FAM3A, FAM76A, GALNT11, GET3, GLB1L2, GORASP1, HTRA2, IMMP1L, INTS4, JMJD8, KLRG2, LYSMD4, LZTR1, METTL3, MVP, MYBPHL, NIPA1, NUP160, OXLD1, P3H4, PEBP4, PHKA2, PRPF39, RAPGEF2, RNF144B, RNF19B, RSPH3, RUFY2, SLFN13, SMARCC1, TCF15, THTPA, TIMM50, TM9SF1, TPK1, TPR, TXNDC11, UBE2O, UFC1, UPF2, USP7, USP9X, VPS13B, WFDC3, ZNF772
Column: Supplementary_Data2.pdf-115-ITGA10

Genes (58): AGGF1, B4GALT2, CAMTA2, CBX5, CCDC126, CD99L2, CYB5R1, DCDC2, DLG1, DMXL2, DNAJC24, DYNLT3, ECH1, EPB41L1, ETV7, FEM1C, GEMIN5, GNPAT, GOT1, GSK3A, GZF1, IFI44L, IGIP, LNPK, MGST3, MLH3, MYOF, NDRG3, NKIRAS1, NSUN3, ORMDL2, PGD, PHYHD1, PPOX, PRLR, PSMB1, PTGFRN, QRSL1, RASEF, RPUSD2, SEC22A, SLC27A3, SMIM10L1, SNAPC3, TCEAL1, THSD4, TMEM216, TMEM260, TP53BP1, TRIM2, TRIM41, TTC12, UBA6, UBLCP1, UBQLN3, UQCR11, USP19, ZBED3
Column: Supplementary_Data2.pdf-116-SERF2

Genes (55): ACTR3B, ADPRHL1, ANKRD24, ANKRD50, ATAD3C, BTNL9, CAMSAP3, CBX3, CEP19, CHMP4C, COL1A1, CYP4A22, DDIT4, DDO, DNASE1, ELF3, FAM117B, GOLM1, GSTO2, HKDC1, HSPB1, ICAM5, IDO1, IGSF9, IRX5, KIF26B, KRT15, LMTK1, LMX1B, LYG1, MOCS3, MUC21, NHEJ1, P3H2, PANK1, PC, PCSK4, PDE4C, PDZD2, PLA2G4F, PXYLP1, RPUSD3, SCTR, SESTD1, SLC44A5, SLC50A1, SMIM8, SPATC1L, TERF1, TMEM187, TNNT2, TRIM68, ZNF823, ZNF888, ZSCAN32
Column: Supplementary_Data2.pdf-117-Genes

Paper: PMC12486367 (part 2 of 9)
